Paper: PMC11577885
Source: Rummagene, which extracts columns of genes from supplementary tables. Genes are given as human symbols even where the study used another organism, and not in the table's order.

Column: 13148_2024_Article_1773.nxml-Table_1-Enzyme
Genes (15): HDAC3, AADAT, KDM6A, KAT2A, KAT7, HDAC1, SIRT7, SMYD3, KDM1A, EP300, RBBP4, KAT5, EZH2, KMT2A, EZH1

Column: 13148_2024_Article_1773.nxml-Table_2-Enzyme
Genes (9): SETDB1, SIRT1, HDAC2, DOT1L, HDAC3, HAT1, EZH2, HDAC1, KDM4C
